Paper: PMC9331880
Source: Rummagene, which extracts columns of genes from supplementary tables. Genes are given as human symbols even where the study used another organism, and not in the table's order.

Column: ijerph-19-09035.nxml--Unnamed_0
Caption: **Table 2**  Respondents’ answers on COVID-19 knowledge itemsK1K2K3K4K5K6K7K8K9K10K11K12K13K14K15K16K17Knowledge Score
Genes (11): KRT4, KRT9, KRT17, KRT5, KRT14, KRT16, KRT7, KRT15, KRT3, KRT10, KRT1
